Source: Rummagene, which extracts columns of genes from supplementary tables. Genes are given as human symbols even where the study used another organism, and not in the table's order.

Genes (7): MEN1 NF1 SDHA SDHB SDHC SDHD VHL
Column: cancers-16-01523.nxml-Table_3-Unnamed_0; cancers-16-01523.nxml-Table_4-Unnamed_0

Paper: PMC11049203
